Paper: PMC3700531
Gene lists read by software from the paper's tables and supplementary files (Rummagene). Names were converted to human gene symbols, whatever the organism studied; row order is not kept.

Column: v1.xml-Table_2-Target_gene_name
Genes (26): FN1, ITGAX, ADRA2B, PLCXD1, BCAT1, LRRFIP1, SLC28A3, RGS1, EPN2, HTRA1, AFAP1L1, ADGRL1, FNBP1L, UCHL1, GFOD1, LGALSL, DPCD, MARCHF3, SHC3, STRIP2, CD101, CENPV, SLC35F2, GOLGA7B, TNFRSF9, PGM2L1
